Paper: PMC2795973
Gene lists read by software from the paper's tables and supplementary files (Rummagene). Names were converted to human gene symbols, whatever the organism studied; row order is not kept.

Column: 1753-6561-3-S7-S71.nxml--Gene
Caption: Single-SNP test results are presented in Table 1 (BIMBAM) and Table **2**  Single-SNP association test results for T2D status confirmed by regression analysisADAM30THADAADAMTS9PPARGIGF2BP2WFS1CDKAL1JAZF1SLC30A8CDKN2A/2BTCF7L2KCNJ11TSPAN8-LGR5FTO
Genes (12): IGF2BP2, ADAM30, THADA, FTO, TCF7L2, KCNJ11, CDKAL1, WFS1, ADAMTS9, PPARG, JAZF1, SLC30A8
